Gene lists read by software from the paper's tables and supplementary files (Rummagene). Names were converted to human gene symbols, whatever the organism studied; row order is not kept.

Genes (293): ABCA1, ABL2, ACKR3, AKR1C1, AMD1, ANK2, AP1S2, AP3S1, AQP1, AQP3, ARF6, ARID5B, ARL6IP1, ASAP2, ATP13A3, ATP6V1B2, AXL, B4GALT5, BASP1, BCL3, BDKRB2, BRI3, BST2, BTG1, C11orf96, C12orf75, C1QTNF3, CALM2, CAMK2N1, CAPZA2, CAST, CAV1, CCL21, CCND1, CCNI, CD74, CD81, CDC42EP5, CDC42SE1, CDKN1A, CEBPB, CEBPD, CELF2, CHD1, CHIC2, CHMP4B, CHP1, CLDN11, CLEC3B, COPZ2, COX4I1, CPEB2, CPNE8, CREBRF, CRIP1, CSNK1A1, CTSZ, CXCL1, CXCL14, CXCL2, CXCL3, CXCL8, CXXC5, CYP1B1, DAZAP2, DDX21, DDX3X, DDX3Y, DKK1, DMKN, DPYSL2, DRAP1, DSP, EIF1AX, EIF3A, EIF3E, EIF4E, EIF5B, EMP1, EMP3, ENAH, ERRFI1, ESD, ETS1, EVA1B, EZR, FAM107B, FAM180A, FAM89B, FGFBP1, FNIP2, FOSL1, FOSL2, FOXN3, FOXP1, FST, FTH1, FTL, G0S2, GADD45A, GAPDH, GEM, GLS, GOLIM4, GOLPH3, GPRC5A, GPX3, GPX4, GUK1, H1-10, H2AZ2, H3-3B, HAPSTR1, HIF1A, HLA-DRA, HLA-DRB5, HMOX1, HNRNPC, HSPB8, HYCC1, IFI27, IGLL5, IL1R1, IL32, IL6ST, INSIG1, ITGAV, ITGB1, JCHAIN, KLF6, KRAS, KRT1, KRT10, KRT14, KRT16, KRTDAP, LAPTM4A, LGALSL, LIMA1, LITAF, LUM, LY6D, LY96, LYPD3, MAN1A1, MAP1B, MBNL1, MED13, MGST1, MIF, MORF4L1, MSX1, MT2A, MTPN, MZT2B, NAB1, NAMPT, NBEAL1, NDRG1, NFIL3, NFKB1, NFKBIZ, NNMT, NUCLEOLIN, NUFIP2, NUPR1, OAF, OAZ1, OSBPL8, OTUD1, PALLD, PAM, PCBP1, PCDH18, PCOLCE2, PDLIM1, PLA2G2A, PLEKHA3, PLIN2, PMEPA1, POLR2L, PPP1CB, PPP1CC, PPP1R14B, PPP1R15B, PPP2CA, PPP3CA, PRRX2, PRSS23, PTMA, PTP4A1, PTP4A2, RAB21, RAC1, RAP1B, RBM39, RBMS1, RCAN1, REL, RETREG1, RIN2, RORA, RPL12, RPL8, RPS14, RPS18, RPS19, RPS5, RPS8, RPSA2, RRAS, RSL24D1, RUNX1, RWDD1, RYBP, S100A14, S100A16, S100A2, SAR1A, SAT1, SDC4, SDCBP, SEC61G, SEMA3C, SERF2, SERP1, SERPINE2, SERTAD2, SET, SFN, SFRP2, SGMS2, SHOC2, SIAH1, SKIL, SLC25A37, SLC4A7, SLPI, SMIM14, SOD2, SOX4, SPSB1, SRSF9, STRN3, SUMO1, TACSTD2, TBL1XR1, TGFBR2, TGFBR3, THBS1, THBS2, TIPARP, TJP1, TM4SF1, TMED2, TMEM176B, TMEM230, TMEM50A, TMSB4X, TNFAIP3, TNFAIP6, TNFRSF12A, TPM1, TRAM1, TSC22D2, TSHZ2, TXN, UBE2D1, UBE2D3, UBE2S, UBL3, UGCG, UGDH, USP12, USP53, VAPA, VCAN, VMP1, WAC, WTAP, YBX1, YBX3, YWHAE, YWHAG, YWHAH, YWHAZ, YY1, ZBTB38, ZEB2, ZFAND5, ZFP36L1, ZFP91, ZNF90
Column: 42003_2020_922_MOESM7_ESM.xlsx-Sec_Ret-Supplementary_Data_5_Genes_with_age-related_differential_expression_in_each_fibroblast_subpopulation
Caption: GO analyses performed with the most downregulated genes of each aged cluster (Supplementary Data **5**)  Supplementary Data 5

Genes (159): ADGRA2, ADH1B, ADM, AEBP1, AGTR1, ALDH2, ANGPTL1, ANXA1, ANXA5, APOD, ATF3, BSG, C1R, C1S, CACYBP, CCN1, CCN5, CD151, CD248, CD34, CFD, CFH, CILP, CLEC11A, CNTFR, COL12A1, COL16A1, COL18A1, COL1A1, COL1A2, COL3A1, COL5A1, COL6A1, COL6A2, CORIN, CPE, CPVL, CTSD, CXCL12, DCN, DDOST, DUSP1, ECHDC2, EDN3, EFEMP1, EIF4A3, EIF4H, ELANE, EMILIN1, ENHO, F10, FBLN1, FKBP9, FLNA, FN1, FSCN1, FXYD5, GAS6, GDF15, GSN, HBA2, HBB, HPGD, HSPA1A, HSPA1B, HSPA5, HSPA6, HSPB1, HSPD1, HSPG2, ID1, IGF1, IGFBP7, IL11RA, ITM2C, JUN, JUNB, KAZALD1, KLF4, LAMA2, LAMB2, LAMC3, LGALS3, LRP1, LRPAP1, LTBP4, MARCKSL1, MDK, MEGF6, MFAP2, MFGE8, MMP14, MMP2, MRC2, MT-ATP6, MT-CO1, MT-CO2, MT-CO3, MT-CYB, MT-ND1, MT-ND2, MT-ND3, MT-ND4, MT-ND4L, MT-ND5, MXRA8, NELL2, NR4A1, OLFML2B, OLFML3, OS9, OSR2, PCOLCE, PCSK1N, PDGFRB, PDGFRL, PDIA3, PDK4, PER1, PLD3, PLP2, PLPP3, PLTP, PODN, PPIB, PSAP, PTGDS, PTN, QPCT, RARRES2, RBIS, RCN3, RPL30, RPS24, SCARA5, SDHD, SERPING1, SERPINH1, SGCA, SIRAL2, SLC38A10, SLC39A7, SMOC2, SOD3, SPARC, SRSF5, SUN2, SVEP1, TAGLN, TMED9, TMEM43, TNXB, TSC22D3, TUBA1A, TUBB2A, TUFM, UBC, UQCRB, ZFP36
Column: 42003_2020_922_MOESM7_ESM.xlsx-Sec_Ret-Unnamed_8
Caption: GO analyses performed with the most downregulated genes of each aged cluster (Supplementary Data **5**)  Supplementary Data 5

Genes (225): ABL2, ACKR1, ACTR3, ADIRF, AMD1, ANK2, ANKRD28, AP1S2, AQP1, AQP3, ARF4, ARF6, ARID5B, ARL4C, ARL5B, ARL6IP1, ARL8B, ARPC5L, ARRDC3, ATP13A3, B4GALT5, BASP1, BRI3, C11orf96, C12orf75, C4orf46, CALM2, CAMK2N1, CANX, CAPZA2, CAV1, CCL21, CCN5, CCND1, CD74, CD81, CD9, CDKN1A, CELF2, CHIC2, CHMP4B, CLDN11, CLU, COXFA4L3, CPNE8, CREBRF, CRIP1, CSNK1A1, CTHRC1, CTSZ, CXCL1, CXCL14, CXCL8, CYP1B1, DDX21, DDX3X, DDX3Y, DMKN, DSP, EIF3A, EIF3E, EIF3J, EIF4E, EIF4G2, EIF5B, EMP1, ENAH, ERRFI1, ETS1, ETS2, EZR, FAM107B, FAM180A, FAM241A, FGFBP1, FNDC3B, FOSL2, FOXP1, FST, FTH1, FTL, FXYD3, G0S2, G3BP1, GADD45A, GLS, GNA13, GOLPH3, GPBP1, GPR183, GREM1, H1-10, H2AZ1, HAPSTR1, HAS2, HIF1A, HIPK3, HLA-DPA1, HLA-DPB1, HLA-DRA, HLA-DRB5, HMOX1, HNRNPH1, ID2, IFI27, IGLL5, IL1R1, INSIG1, INTS6, JCHAIN, KHDRBS3, KLF6, KRT1, KRT10, KRT14, KRT16, KRT5, KRTDAP, KTN1, LAPTM4A, LEPR, LIFR, LUM, LY6D, MAN1A1, MBNL1, MED13, METAP2, MGST1, MORF4L1, MTPN, NAB1, NAMPT, NBEAL1, NET1, NFAT5, NFKB1, NR4A3, NUFIP2, OSBPL8, OTUD4, PAM, PCBP1, PDPN, PERP, PFDN2, PFN1, PLA2G2A, PLIN2, PMAIP1, POLR2L, PPP1CB, PPP1R14B, PRRX2, PTGS2, PTMA, PTP4A1, QKI, RBBP4, RCAN1, REL, RHEB, RIN2, RNF103, RNF144B, RNF168, RPL8, RPS18, RPS19, RRAD, RSL24D1, RUNX1, S100A11, S100A14, S100A2, SAR1A, SAT1, SDCBP, SERPINB2, SERPINB5, SERTAD2, SET, SFN, SFRP2, SH3BGRL3, SIAH1, SIDT2, SIRT1, SKIL, SLC38A2, SLPI, SOD2, SOX4, SRSF9, STRN3, TACSTD2, TES, TGFBR3, THBS1, THBS2, TIPARP, TM4SF1, TMED2, TMEM50A, TNFAIP3, TSC22D2, TSHZ2, UBE2D1, UBE2N, UBE2S, UGCG, UGDH, USP12, VAPA, WAC, WTAP, YBX3, YWHAE, YWHAG, YWHAZ, YY1, ZEB2, ZFAND5, ZFP36L1, ZNF90
Column: 42003_2020_922_MOESM7_ESM.xlsx-Pro-inf-Supplementary_Table_6_Differentially_expressed_genes_in_each_fibroblast_subpopulation_upon_aging
Caption: GO analyses performed with the most downregulated genes of each aged cluster (Supplementary Data **5**)  Supplementary Data 5

Genes (112): ABCA8, ADAMTS1, ADAMTS4, APOD, ASPN, BTG2, C1S, CACYBP, CCL19, CD55, CFH, COL1A1, COL3A1, COX6C, CPE, CSRP1, CXCL12, DCN, DDIT3, DKK3, DNAJA1, DNAJB1, EFEMP1, EGR1, EIF4A3, EMILIN1, EPHX1, ESF1, FGFBP2, FN1, GADD45B, GGT5, GPC3, GSN, H1-0, HBA1, HBA2, HBB, HILPDA, HSPA1A, HSPA5, HSPA6, HSPD1, IER2, IGF1, IGFBP3, IGFBP5, IGFBP6, IGFBP7, IL6, JUN, JUNB, KLF4, LGALS3, LHFPL6, LOXL1, LRP1, LTBP4, MAFB, MARCKSL1, MDK, MEOX2, MMP14, MT-ATP6, MT-CO1, MT-CO2, MT-CO3, MT-CYB, MT-ND1, MT-ND2, MT-ND3, MT-ND4, MT-ND5, MXRA8, MYL9, NDN, NDRG2, NDUFC2, NDUFS4, OLFML3, P2RY14, PARK7, PCOLCE, PDGFRL, PDIA3, PGAM1, PLEKHH2, PLP1, PLPP3, PTN, RASD1, RBIS, RGS2, RNASET2, RPL30, RPS26, SDHD, SELENOP, SGCE, SIRAL2, SPARCL1, SPON2, SRSF5, TAGLN, TBX18, TPM2, TPT1, TUBA1A, TXNIP, UQCRB, WASF2, ZFP36
Column: 42003_2020_922_MOESM7_ESM.xlsx-Pro-inf-Unnamed_8
Caption: GO analyses performed with the most downregulated genes of each aged cluster (Supplementary Data **5**)  Supplementary Data 5

Genes (267): ABCA1, ABI3BP, ABL2, ACKR1, ACKR3, ACTR3, ADD3, ADH1B, AMD1, ANGPTL5, ANK2, ANKRD28, AQP3, ARF6, ARID1A, ARID5B, ARL4C, ARL6IP1, ARPC5, ARRDC3, ASH1L, ATP13A3, AVPI1, AZIN1, B4GALT5, BASP1, BICC1, BRI3, BST2, C11orf96, C12orf75, C1orf56, CALU, CAMK2N1, CCL21, CCN5, CD164, CD55, CD74, CD81, CELF2, CFD, CHIC2, CHMP4B, CLDN11, CLEC3B, CLIC4, CLTB, CMPK1, COL14A1, COL6A5, COPZ2, COXFA4L3, CPNE8, CREB5, CREBRF, CRIP1, CST3, CTHRC1, CTSZ, CXCL1, CXCL14, CXCL3, CXCL8, CYBRD1, CYLD, CYP1B1, DCN, DDX21, DMKN, DPYSL2, DSP, EIF3A, EIF3E, EIF4E, ELL2, ENAH, ERRFI1, ETS1, ETS2, EVA1B, FAM107B, FAM180A, FAM241A, FGFBP1, FGFBP2, FGL2, FNDC3B, FOSL1, FOXN3, FST, FSTL1, FTH1, FTL, FXYD3, G0S2, G3BP1, GADD45A, GLS, GPBP1, GPR183, GPX4, GREM1, GSTT1, H1-10, H2AZ1, HAPSTR1, HAS2, HIF1A, HLA-DPA1, HLA-DPB1, HLA-DQB1, HLA-DRA, HLA-DRB1, HLA-DRB5, HNRNPC, HNRNPH1, HP1BP3, IFI27, IGFBP6, IGLL5, IL1R1, IL32, IL6ST, INSIG1, ITGAV, ITGB1, JCHAIN, KLF3, KLF6, KRT1, KRT10, KRT14, KRT16, KRT5, LAPTM4A, LATS2, LDHA, LEPR, LITAF, LMCD1, LPP, LUM, LY6D, LYPD3, MAF, MAN1A1, METRNL, MGP, MGST1, MORF4L1, MTPN, NAB1, NAMPT, NCOA7, NDRG1, NFE2L2, NFKB1, NFKBIZ, NNMT, NR2F2, NR4A2, NUPR1, OSBPL8, P4HA1, PABPN1, PALLD, PAPPA, PCBP1, PDLIM3, PDPN, PFN1, PHF23, PHLDB2, PIM1, PLA2G2A, PMEPA1, PMP22, PPP1R14B, PPP2CA, PPP3CA, PPP3R1, PRRX2, PTMA, PTP4A1, PTP4A2, RALBP1, RAP1B, RARRES2, RBM39, RBMS1, RCAN1, REL, RETREG1, REXO2, RIN2, RNF144B, RNF168, RPS19, RSL24D1, RUNX1, S100A14, S100A2, SAR1A, SAT1, SDCBP, SEC61G, SERF2, SERP1, SERPINB2, SERPINB5, SERPINF1, SERTAD2, SFN, SGK1, SH3BGRL3, SIAH1, SIDT2, SKIL, SLC38A2, SLPI, SMDT1, SRGAP2, SRGN, SRRM2, STEAP2, STRN3, SUMO1, SYPL1, TACSTD2, TBL1XR1, TFF3, TFPI, TGFBR3, THBS1, THBS2, TM2D1, TM4SF1, TMED2, TMEM50A, TMSB10, TMSB4X, TNFAIP3, TPM1, TPPP3, TRAM1, TSC22D2, TSHZ2, TSPAN8, UBE2D1, UBE2D3, UBE2S, UGCG, USP53, VAPA, VCAN, WAC, WTAP, YBX3, YWHAE, YWHAG, YWHAZ, YY1, ZFAND5, ZFP36L1, ZFP91, ZNF90
Column: 42003_2020_922_MOESM7_ESM.xlsx-Sec_Pap-Supplementary_Table_6_Differentially_expressed_genes_in_each_fibroblast_subpopulation_upon_aging
Caption: GO analyses performed with the most downregulated genes of each aged cluster (Supplementary Data **5**)  Supplementary Data 5

Genes (145): A1BG, ADAM33, ADGRA2, APCDD1, APOD, AXIN2, BANF1, BMERB1, BMP4, BTG2, C12orf57, CABCOCO1, CAPS, CCN1, CDH11, CHCHD10, CLEC2A, COL13A1, COL16A1, COL18A1, COL1A1, COL1A2, COL21A1, COL3A1, COL4A2, COL5A1, COL6A1, COL6A2, COMP, COX7B, CSRNP1, DIO2, DNAJB1, DUSP1, EGR1, EHD2, ELN, ENHO, ESF1, F10, FAM3C, FKBP8, FLNA, FOS, FOSB, FSCN1, GADD45B, GEM, GNG11, GSN, HBA1, HBA2, HBB, HNRNPA1, HSPA1A, HSPA1B, HSPA5, HSPA8, HSPE1, HTATSF1, ID1, IER2, IL11RA, IL16, ISCU, ITM2C, JUN, JUNB, KLF4, LAMB2, LAMC3, LGALS3, LOXL1, LRP1, LTBP3, LTBP4, MAFB, MAN1B1, MATN2, MEOX2, MFAP2, MMP14, MRC2, MRPL33, MT-ATP6, MT-CO2, MT-CO3, MT-CYB, MT-ND1, MT-ND2, MT-ND3, MT-ND4, MT-ND4L, MT-ND5, MT1E, NDN, NDUFC2, NKD2, NME3, NPM1, NPTX2, NR1D1, PARK7, PDCD6, PDIA3, PLEKHH2, PLP2, PLPP3, POLR2G, POSTN, PPCS, PPP1R10, PPP1R15A, PTK7, PTPRS, RASD1, RBIS, RBM6, RBMX, RGS2, RNF24, RPL21, RPL22, RPL30, RPL6, RPS24, RPS26, RSRP1, SDHD, SERTAD1, SPARC, SPARCL1, STMN1, TFPI2, THSD4, TMEM119, TMEM14C, TNXB, TPRKB, TSC22D3, TUBB2A, TUBB2B, UQCRB, VSIR, ZFP36
Column: 42003_2020_922_MOESM7_ESM.xlsx-Sec_Pap-Unnamed_8
Caption: GO analyses performed with the most downregulated genes of each aged cluster (Supplementary Data **5**)  Supplementary Data 5

Genes (323): ABCA1, ABL2, ACBD3, ADAM12, ADD3, ADSS2, AMD1, ANK2, ANKRD11, ANKRD28, AP3S1, APOE, AQP3, ARF4, ARF6, ARID1A, ARL4C, ARL6IP1, ARRDC3, ASAP1, ATP13A3, B2M, BASP1, BGN, BHLHE40, BICC1, BIRC3, BMPR2, BPGM, BRI3, BST2, BTF3L4, C11orf96, C12orf75, C1QTNF6, C1S, C1orf56, CADM1, CALD1, CALU, CAMK2N1, CAPZA1, CAPZA2, CAST, CAV1, CAV2, CCDC28B, CCL21, CCN5, CD74, CD81, CD82, CDC42EP5, CDC42SE1, CDKN1A, CEBPD, CELF2, CHD1, CHPF, CHSY1, CLU, CMIP, CMTM6, COL12A1, COL1A2, COL3A1, COL5A2, COL6A3, COMP, COPZ2, CPNE8, CREB5, CREBRF, CRIP1, CSRP2, CTHRC1, CTSB, CTSC, CTSO, CTSZ, CXCL14, CXCL2, CXCL3, CXCL8, DAAM1, DAB2, DDX3X, DMKN, DPYSL2, DSP, DUSP1, EDIL3, EFHD2, EIF3A, EIF3E, EIF3J, EIF4E, ELN, EMP1, ENAH, ETS1, EVA1B, FAM177A1, FBN1, FHL2, FN1, FNIP2, FOXP1, FRMD6, FST, FSTL1, FTL, G0S2, G3BP1, GALNT1, GASK1B, GIPC1, GLIPR2, GLRX5, GLS, GOLPH3, GREM1, H1-10, HAS2, HEBP2, HES4, HIF1A, HIGD1A, HLA-DPA1, HLA-DPB1, HLA-DQB1, HLA-DRA, HLA-DRB5, HNRNPD, HNRNPH1, ID4, IFI27, IGF2, IGLL5, IL1R1, IL32, INSIG1, IRX2, ISLR, ITM2A, JCHAIN, JUND, KDM6B, KLF6, KMT2A, KPNA4, KRT1, KRT10, KRT14, KRT16, KTN1, LAMC1, LAPTM4A, LATS2, LEPR, LIFR, LPP, LRRFIP1, LUM, LY6D, LY96, LYPD3, MAN1A1, MARCKS, MBNL1, METRN, METRNL, MIF, MMP11, MT1M, MT1X, MT2A, MTPN, MYL4, MZT2B, NAMPT, NBEAL1, NCKAP1, NDRG1, NFKBIA, NFKBIZ, NNMT, NPEPPS, NR4A2, NREP, OMD, OSBPL8, OSTC, P4HA2, PABPN1, PAM, PAWR, PDLIM5, PDPN, PEAK1, PERP, PET100, PHACTR2, PHLDA1, PKIG, PLAGL1, PLAUR, PLEKHA3, PLEKHB2, PMEPA1, POLR1F, PPIC, PPP1CB, PPP1R14B, PPP3CA, PRDM1, PRELP, PRRX2, PRSS23, PTGDS, PTP4A1, PTP4A2, PXDC1, PXDN, RAB31, RALBP1, RAP1B, RARRES2, RBM25, RETREG1, RGS3, RHEB, RHOA, RIN2, RNF144B, RNF145, RPS15, RPS18, RPS19, RPS2, RPS3, RPS5, RPSA2, RRAS, RSL24D1, RUNX1, S100A14, S100A2, SAR1A, SAT1, SAV1, SDC4, SDCBP, SEC61G, SEMA3C, SEMA5A, SERF2, SERP1, SERTAD2, SET, SFN, SFRP2, SH3BGRL3, SHOC2, SIDT2, SKIL, SLC2A3, SLC41A2, SLPI, SNRNP27, SOD2, SPARC, SPATS2L, SPHK1, SRRM2, SRSF9, STRN3, SUMO1, TACSTD2, TAGLN, TGFBR2, TGIF1, THBS1, THBS2, TM4SF1, TM9SF3, TMC8, TMED2, TMEM123, TMEM167A, TMEM176B, TMEM45A, TMSB10, TMSB4X, TNC, TNFAIP3, TNFAIP6, TPM1, TRAM1, TSPAN13, TSPAN8, TWIST1, UBALD2, UBE2E2, UBE2M, UBE2S, UGCG, USP53, VCAN, VEGFA, VGLL3, VKORC1, WAC, WTAP, YBEY, YBX3, YWHAG, YWHAZ, ZC3H12A, ZFAND5, ZFP36L1, ZFP91, ZNF90
Column: 42003_2020_922_MOESM7_ESM.xlsx-Mes-Supplementary_Table_6_Differentially_expressed_genes_in_each_fibroblast_subpopulation_upon_aging
Caption: GO analyses performed with the most downregulated genes of each aged cluster (Supplementary Data **5**)  Supplementary Data 5

Genes (260): A2M, ABCA8, ACP1, ACTG1, ADH5, ADIRF, ADISSP, AIMP1, ANTXR2, ANXA7, AOPEP, APOD, APOL4, APP, ARF1, ARHGAP15, ARPC3, ATF4, ATP5MC3, ATP5PD, BEX5, C12orf57, C1QBP, CABCOCO1, CACYBP, CALR, CBX1, CCN1, CD34, CD55, CFH, CHCHD10, CLEC14A, CNBP, COCH, COL21A1, COX20, COX6C, COX7B, CPE, CPXM1, CRABP1, CXCL12, CYP1B1, DCTN3, DDX5, DECR1, DHX36, DKK3, DPEP1, EBPL, ECM1, EDNRA, EEF1B2, EID1, EIF3K, EIF4A3, EIF4H, EMID1, ENHO, ENPP2, ERP44, ESF1, FAM3C, FCGRT, FGFBP2, FIBIN, FIS1, FKBP8, FUS, FZD1, GFRA1, GLOD4, GNG11, GPM6B, GSN, HBA1, HBA2, HBB, HDDC2, HES1, HNRNPA1, HOXC6, HSP90AA1, HSPA1A, HSPA2, HSPD1, HSPE1, HTRA1, ID1, ID2, IER2, IGF1, IGFBP4, IL11RA, IL20RB, IL6, ITM2C, JUN, JUNB, KHDRBS1, KLF4, KREMEN1, LAMA2, LAMC3, LGALS3, LIPA, LRP1, LSM3, LSP1, LTBP4, MAFB, MAGED2, MAGEF1, MAMDC2, MANF, MATN2, MDH1, MEIS2, MEOX2, MFAP4, MGP, MMP14, MPC2, MT-ATP6, MT-CO1, MT-CO2, MT-CO3, MT-CYB, MT-ND1, MT-ND2, MT-ND3, MT-ND4, MT-ND5, MXRA5, MXRA8, MYCBP2, NACA, NCOR1, NDN, NDUFA12, NDUFB4, NDUFB6, NDUFC2, NFIX, NMB, NME1, NME3, NSD3, OCIAD1, ODF2L, OGN, OLFML2B, PCSK1N, PDAP1, PDE1A, PDGFRL, PDIA3, PDIA6, PEBP1, PFN2, PGF, PGK1, PGRMC1, PHLDB1, PI16, PIN4, PLEC, PLEKHA4, PLPP1, PLPP3, PLPP5, PLXDC1, PPP1R14A, PPP1R15A, PRDX2, PRNP, PRRC2B, PSMC2, PSME1, PSMF1, PSMG2, PTGFR, PTMS, PTN, RAMP2, RASD1, RBBP7, RBIS, RBMX, RCN1, RERG, RGMA, RHOB, RNF115, RNF24, RPL21, RPL22, RPL30, RPL39, RPL5, RPS24, RPS4Y1, RSPO4, RSRP1, RTRAF, S100A4, S100A6, SARAF, SBDS, SCAND1, SCPEP1, SDF2L1, SDHC, SDR39U1, SELENOP, SEMA3G, SERTAD1, SFRP1, SLC39A1, SLC39A7, SLIT3, SNRPD2, SPARCL1, SPON2, SRPX, SRSF5, SRSF7, SSBP1, SSBP2, SSPN, SUCLA2, SUCLG1, SURF4, TBX15, TBX18, TCIM, TCP1, TENT5A, TLE3, TMEM14C, TNMD, TNN, TPBG, TPM2, TPT1, TSC22D1, TSC22D3, TTC3, TUBA1A, TXNIP, U2SURP, UBE2V2, UFC1, UQCRB, UROD, VIM, VMA22, VPS28, ZFP36
Column: 42003_2020_922_MOESM7_ESM.xlsx-Mes-Unnamed_8
Caption: GO analyses performed with the most downregulated genes of each aged cluster (Supplementary Data **5**)  Supplementary Data 5

Genes (600): ABI3BP, ABL2, ACKR3, ADD3, ADH1B, ADIRF, ADM, AEBP1, AHNAK, AKR1C1, AMD1, ANAPC11, ANGPTL5, ANK2, ANTXR1, ANXA1, ANXA2, ANXA4, ANXA5, AOPEP, AP3S1, APCDD1, APLP2, APOC1, APOD, APOE, APP, AQP1, ARF4, ARID5B, ARL2, ARL5A, ARL6IP5, ARRDC3, ASPH, ASPN, ATP6AP2, ATRAID, AXL, BAD, BAG3, BBLN, BEX3, BGN, BICC1, BLOC1S1, BNIP3L, BRI3, BRK1, BSG, BST2, C11orf58, C11orf96, C12orf57, C12orf75, C1QTNF3, C1R, C1S, C1orf122, C1orf198, C3, CALD1, CALU, CAMK2N1, CAPN2, CAV1, CAVIN1, CAVIN3, CCDC80, CCL19, CCL2, CCN1, CCN2, CCN5, CCNI, CCNL1, CD151, CD164, CD248, CD34, CD44, CD47, CD55, CD59, CD63, CD70, CD81, CD9, CD99, CDH11, CEBPB, CEBPD, CELF2, CERCAM, CES1, CFD, CFH, CHIC2, CHPT1, CIRBP, CKAP4, CLDN11, CLEC11A, CLEC3B, CLIC4, CLU, CMPK1, CNN3, COL12A1, COL14A1, COL15A1, COL18A1, COL1A1, COL1A2, COL3A1, COL5A1, COL5A2, COL6A1, COL6A2, COL6A3, COMT, COPS8, COPZ2, COX6C, COX7A1, CPE, CPQ, CRABP2, CRIP1, CRISPLD2, CRTAP, CRYAB, CSRNP1, CST3, CTHRC1, CTSB, CTSD, CTSF, CTSK, CTSL, CTTN, CXCL1, CXCL12, CXCL14, CXCL2, CXCL3, CXXC5, CYB5R3, CYBRD1, CYP1B1, CYP26B1, DAB2, DCLK1, DCN, DDAH2, DDIT4, DIO2, DKK2, DNAJA1, DNAJB1, DPP7, DPT, DPYSL2, DUSP1, EBF1, ECM1, ECM2, EFEMP1, EFEMP2, EGR1, EID1, EIF1B, ELN, ELOB, EMP3, ENAH, EPHX1, ESD, F10, F13A1, F2R, FAM180A, FAM180B, FAM3C, FBLN1, FBLN2, FBLN5, FBN1, FCGRT, FERMT2, FGF7, FGFR1, FGL2, FHL1, FILIP1L, FKBP2, FKBP8, FKBP9, FN1, FNDC3B, FOS, FOSB, FRMD6, FST, FSTL1, FTL, FXYD1, GADD45A, GADD45B, GAS1, GAS6, GASK1B, GEM, GLUD1, GLUL, GOLIM4, GPC3, GPNMB, GPRC5A, GPX3, GPX4, GRN, GSN, GSTM3, GYPC, HAS2, HCFC1R1, HDLBP, HES1, HES4, HEXB, HMGN2, HMGN3, HNRNPH1, HSBP1, HSP90AB1, HSPA1A, HSPA1B, HSPE1, HSPH1, HTRA1, ICAM1, ID1, ID2, ID3, ID4, IER2, IER3, IFI16, IFI27L2, IFI6, IFITM1, IFITM2, IFITM3, IGFBP4, IGFBP5, IGFBP6, IGFBP7, IL32, IL6ST, IRF1, ISLR, ITGAV, ITGB1BP1, ITM2A, ITM2C, JTB, JUNB, JUND, KCTD12, KDELR1, KDELR2, KDELR3, KLF10, KLF4, KLF6, KLF9, KRTCAP2, LAMA4, LAMB2, LAMC1, LAMP1, LAMP2, LAMTOR1, LAPTM4A, LEPR, LEPROT, LGALS1, LGALS3, LHFPL6, LIMS1, LMAN1, LMNA, LMO4, LOX, LOXL1, LPAR1, LPP, LRP1, LRPAP1, LTBP1, LTBP4, LUM, LY6E, MAF, MAFB, MAMDC2, MAN1A1, MAP1B, MAP1LC3A, MARCKS, MAT2A, MATN4, MDK, MEDAG, MEF2A, MFAP2, MFAP4, MFAP5, MFGE8, MGP, MGST1, MGST3, MICOS10, MMP14, MMP2, MMP23B, MORF4L1, MRPS6, MT1E, MT1M, MT2A, MTCH1, MXRA5, MXRA8, MYADM, MYC, MYDGF, MYL9, MYLIP, NAMPT, NBEAL1, NBL1, NDFIP1, NDUFA11, NDUFA13, NDUFB7, NENF, NFIA, NFIB, NFIC, NFIL3, NFKBIA, NFKBIZ, NNMT, NOTCH2, NOVA1, NPC2, NR4A1, NR4A2, NREP, NUCB1, NUCB2, NUCKS1, NUDT4, NUPR1, OAF, OGN, OLFML3, OS9, OSR2, OST4, OSTC, P4HB, PALLD, PAM, PBX1, PCNP, PCOLCE, PCOLCE2, PCSK1N, PDGFRA, PDGFRB, PDGFRL, PDIA3, PDLIM2, PDPN, PGRMC1, PGRMC2, PHACTR2, PHLDA1, PHPT1, PI16, PIGT, PIM1, PLA2G2A, PLAC9, PLAGL1, PLD3, PLIN2, PLPP1, PLPP3, PLSCR1, PLTP, PMEPA1, PMP22, PNISR, PNRC1, POLR2L, POSTN, PPA1, PPDPF, PPIB, PPIC, PPP1CC, PPP1R15A, PPP1R15B, PRDX4, PRELP, PROS1, PRRX1, PRRX2, PRSS23, PSAP, PTEN, PTGDS, PTGES, PTGS2, PTN, PTPRS, QPCT, RAB13, RAB34, RABAC1, RAP1B, RARRES2, RBFOX2, RBM3, RBMS1, RBMS3, RBPJ, RCN1, RCN3, REEP3, REEP5, REV3L, REXO2, RGCC, RGS16, RGS3, RHOA, RHOB, RIN2, RND3, RNH1, ROMO1, RPS27L, RRBP1, RSRP1, RUNX1, RWDD1, S100A10, S100A13, S100A4, S100A6, SAP18, SAR1A, SBDS, SCARA5, SDC2, SDF4, SEC61G, SEC62, SELENOM, SELENOP, SEMA3C, SEPTIN11, SERF2, SERINC1, SERPINE2, SERPINF1, SERPING1, SERPINH1, SERTAD2, SFRP2, SGCA, SH3BGRL3, SKIL, SLC25A37, SLC39A14, SLC44A1, SLIT3, SLPI, SMIM14, SNAI2, SNTB2, SNX7, SOCS3, SOD2, SOD3, SOX4, SPARC, SPATS2L, SPCS2, SPG21, SPRY1, SPSB1, SPTBN1, SQSTM1, SRI, SSR2, SSR4, STAT3, STMP1, STRN3, SUMO3, SVIL, SYPL1, TACC1, TAGLN, TAX1BP3, TBCB, TBL1XR1, TCEAL8, TCEAL9, TCF25, TCF4, TCF7L2, TENT5A, TGFBR3, THBS1, THBS2, THY1, TIMP1, TIMP2, TIMP3, TLE4, TLE5, TMCO1, TMED10, TMED2, TMED3, TMEM167A, TMEM176B, TMEM230, TMEM258, TMEM45A, TMEM50A, TMEM59, TMSB10, TNFAIP2, TNFAIP3, TNFAIP6, TNXB, TPM1, TPPP3, TRAM1, TRIP10, TRPS1, TSC22D3, TSPAN4, TSPAN8, TSPO, TTC3, TUBA1A, TUBB, TWIST1, TWSG1, TYMP, UAP1, UBB, UBC, UBE2D1, UBE2E2, UBE2S, UBL3, UGCG, UGDH, UGP2, VAMP2, VAMP5, VASN, VAT1, VCAN, VGLL3, VIM, VKORC1, VMP1, WIF1, WSB1, WTAP, WWTR1, YIF1A, ZBTB20, ZEB2, ZFAND5, ZFP36, ZFP36L1, ZFP36L2, ZNHIT1
Column: 42003_2020_922_MOESM6_ESM.xlsx-Hoja4-Unnamed_7
Caption: reduction in the number of mesenchymal fibroblasts in the old samples (Figs. 2a and **4**)  Supplementary Data 4

Paper: PMC7181753 (part 1 of 2)
